Gene lists read by software from the paper's tables and supplementary files (Rummagene). Names were converted to human gene symbols, whatever the organism studied; row order is not kept.

Genes (5): CA2 THPO CA1 CA3 CA4
Column: v1.xml-Table_5-Laminae_Region

Paper: PMC4041534
